Paper: PMC3179662
Gene lists read by software from the paper's tables and supplementary files (Rummagene). Names were converted to human gene symbols, whatever the organism studied; row order is not kept.

Column: v1.xml-Table_1-OTAClassification
Genes (9): CKLF, SUPT20H, CD82, NDUFA5, NDUFB9, POLR3G, NUCLEOLIN, NPM1, TBL1XR1
